Paper: PMC6130785
Source: Rummagene, which extracts columns of genes from supplementary tables. Genes are given as human symbols even where the study used another organism, and not in the table's order.

Column: ao8b00202.nxml--target
Caption: interactions between the lead compound MOMIPP and 22 inositol kinases including clinically relevant mutants (**Table 1**)  Lipid Kinase Competition Assay for 22 Inositol Kinases Including Clinically Relevant MutantsaPIK3C2BPIK3C2GPIK3CAPIK3CA(C420R)PIK3CA(E542K)PIK3CA(E545A)PIK3CA(E545K)PIK3CA(H1047L)PIK3CA(H1047Y)PIK3CA(I800L)PIK3CA(M1043I)PIK3CA(Q546K)PIK3CBPIK3CDPIK3CGPIK4CBPIKFYVEPIP5K1APIP5K1CPIP5K2BPIP5K2CVPS34
Genes (13): PI4KB PIK3C2B PIK3C2G PIK3C3 PIK3CA PIK3CB PIK3CD PIK3CG PIKFYVE PIP4K2B PIP4K2C PIP5K1A PIP5K1C
